Paper: PMC5520928
Gene lists read by software from the paper's tables and supplementary files (Rummagene). Names were converted to human gene symbols, whatever the organism studied; row order is not kept.

Column: cddis2017273x1.docx-0-Gene
Caption: Click here for additional data file
Genes (15): VIM, MIMS2, STC1, CDH1, GPX2, PDK2, PDK1, TAGLN, GREM1, CDH2, FN1, PDK4, GAPDH, TGFB1I1, PDK3
